Gene lists read by software from the paper's tables and supplementary files (Rummagene). Names were converted to human gene symbols, whatever the organism studied; row order is not kept.

Genes (5): BCL6 IGH IGK IGL PAX5
Column: BLOODA_ADV-2025-016651-mmc2.xlsx-S3_HGBCL-NOS_SVs-Unnamed_14

Genes (125): ACTB ACTG1 ARID1A ATM B2M BCL10 BCL2 BCL2L1 BCL6 BIRC3 BRAF BTG1 BTG2 BTK CARD11 CCND1 CCND3 CD19 CD58 CD70 CD79A CD79B CD83 CDC50A CDKN2A CHD2 CIITA CREBBP CXCR4 DDX3X DNMT3A DTX1 DUSP2 DYSF EDRF1 EIF4A2 EP300 ETS1 ETV6 EZH2 FAS FCGR2B FCRLA FOXC1 FOXO1 GNA13 GRHPR H1-3 H1-5 H2BC4 HLA-A HLA-B HNRNPD ID3 IDH2 IL4R INTS1 IRF4 IRF8 ITPKB JAK3 JUNB KLF2 KLHL14 KLHL6 KMT2D MAP2K1 MBTPS1 MED16 MEF2B MPEG1 MS4A1 MYC MYD88 NFKBIA NFKBIE NFKBIZ NOL9 NOTCH1 NOTCH2 OSBPL10 P2RY8 PIK3CG PIM1 PIM2 PLCG2 POT1 PRDM1 PRDM15 PRKDC PRRC2A PRRC2C PTPN1 RFTN1 RHOA RRAGC S1PR2 SEC24C SEMA4A SETD1B SETD2 SF3B1 SGK1 SOCS1 SPEN STAT3 STAT5B STAT6 TBCC TBL1XR1 TCF3 TET2 TMSB4X TNFAIP3 TNFRSF14 TOX TP53 TP73 TRAF2 UBE2A UBR5 WEE1 XBP1 XPO1 ZFP36L1
Column: BLOODA_ADV-2025-016651-mmc2.xlsx-S8_Targeted_sequencing_panel-Unnamed_4

Genes (161): ACTB ACTG1 ARID1A ART4 ATM B2M B9D1 BCL10 BCL2 BCL2L1 BCL6 BIRC3 BRAF BTG1 BTG2 BTK CACNA1C CARD11 CCND1 CCND3 CD19 CD58 CD70 CD79A CD79B CD83 CD9 CDC50A CDKN1C CDKN2A CHD2 CIITA CREBBP CXCR4 DDX3X DNMT3A DTX1 DUSP2 DYSF EDRF1 EIF4A2 EP300 ERCC5 ETS1 ETV6 EXT2 EZH2 F10 F7 FANCF FAS FCGR2B FCRLA FLCN FLT3 FOXC1 FOXO1 FXR2 GNA13 GRHPR H1-3 H1-5 H2AC6 HLA-A HLA-B HNRNPD HPS5 HRAS ID3 IDH2 IGSF3 IL4R INTS1 IRF4 IRF8 ITPKB JAK3 JUNB KLF2 KLHL14 KLHL6 KMT2D MAP2K1 MBTPS1 MCM4 MED16 MEF2B MPEG1 MS4A1 MYBPC3 MYC MYCBP MYD88 NDUFB2 NFKBIA NFKBIE NFKBIZ NOL9 NOTCH1 NOTCH2 OSBPL10 OTUD5 P2RY8 PIK3CG PIM1 PIM2 PKP2 PLCG2 POT1 PRDM1 PRDM15 PRKDC PRRC2A PRRC2C PTPN1 RB1 RFTN1 RHOA RRAGC S1PR2 SBF2 SEC24C SEMA4A SERPINF2 SETD1B SETD2 SF3B1 SGCG SGK1 SLC13A5 SNAPC5 SOCS1 SPEN SSPN STAT3 STAT5B STAT6 TAS1R1 TBCC TBL1XR1 TCF3 TET2 TMSB4X TNFAIP3 TNFRSF13B TNFRSF14 TNNI2 TOX TP53 TP73 TPI1 TPP1 TRAF2 TRIM13 UBE2A UBR5 WEE1 WNK1 XBP1 XPO1 ZFP36L1
Column: BLOODA_ADV-2025-016651-mmc2.xlsx-S9_DLBCL_MAF-Unnamed_2

Genes (102): ADAMTSL2 ARID1A B2M BCL10 BCL11A BCL2 BCL2L11 BCL6 BCL7A BIRC6 BMP7 BTG1 BTG2 CARD11 CCND3 CD58 CD70 CD79B CDC50A CDKN2A CDKN2C CHD8 CREBBP DDX3X DUSP2 EBF1 EHD1 EP300 EZH2 FAS FBXO11 FIP1L1 FOXO1 GNA13 GNAI2 GPHRB GRB2 H1-3 H1-5 H2BC12 H3C13 HLA-A HLA-B HLA-DMB HNRNPU HVCN1 ID3 IGLL5 IRF8 KIAA1671 KLF2 KLHL6 KMT2D LCOR LTB MEF2B MYC MYD88 MYO1E NBPF11 NFKBIA NOTCH2 OSBPL10 P2RY8 PCBP1 PHF6 PIM1 PMAIP1 PRAMEF20 PRDM1 PRKCD PTEN RAC2 RFX7 RHOA RPL22 S1PR2 SEPTIN10 SGK1 SIN3A SMARCA4 SOCS1 SP3 STAT3 STAT6 SYNCRIP TBL1XR1 TCF3 TCL1A TET2 TFAP4 TMSB4X TNFAIP3 TNFRSF14 TOX TP53 UBE2A USP7 WNK1 XKR3 ZC3H12A ZFP36L1
Column: BLOODA_ADV-2025-016651-mmc2.xlsx-S14_Recurrent_mutations-Supplemental_Table_13_Significantly_mutated_genes

Genes (86): ARID1A B2M BCL10 BCL11A BCL2 BCL6 BCL7A BIRC6 BTG1 BTG2 CARD11 CCND3 CD58 CD70 CD79B CDC50A CDKN2A CHD8 CREBBP DDX3X EBF1 EHD1 EP300 EZH2 FAS FBXO11 FIP1L1 FOXO1 GNA13 GNAI2 GRB2 H1-3 H1-5 HLA-A HLA-B HLA-DMB HNRNPU HVCN1 ID3 IGLL5 IRF8 KLF2 KLHL6 KMT2D LCOR LTB MEF2B MYC MYD88 MYO1E NOTCH2 OSBPL10 P2RY8 PCBP1 PHF6 PIM1 PMAIP1 PRDM1 PRKCD PTEN RFX7 RHOA RPL22 S1PR2 SEPTIN10 SGK1 SIN3A SMARCA4 SOCS1 SP3 STAT3 STAT6 TBL1XR1 TCF3 TET2 TFAP4 TMSB4X TNFAIP3 TNFRSF14 TOX TP53 UBE2A USP7 WNK1 ZC3H12A ZFP36L1
Column: BLOODA_ADV-2025-016651-mmc2.xlsx-S15_Blastoid_vs_Int_mutations-Supplemental_Table_15_Comparison_of_gene_mutation_frequencies_in_tumors_with_blastoid_or_intermediate_morphology

Genes (56): ARID1A B2M BCL10 BCL2 BCL6 BTG1 BTG2 CARD11 CCND3 CD58 CD70 CD79B CDC50A CDKN2A CREBBP DDX3X DUSP2 EP300 EZH2 FAS FOXO1 GNA13 H1-3 H1-5 HLA-A HLA-B ID3 IRF8 KLF2 KLHL6 KMT2D MEF2B MYC MYD88 NFKBIA NOTCH2 OSBPL10 P2RY8 PIM1 PRDM1 RHOA S1PR2 SGK1 SOCS1 STAT3 STAT6 TBL1XR1 TCF3 TET2 TMSB4X TNFAIP3 TNFRSF14 TOX TP53 UBE2A ZFP36L1
Column: BLOODA_ADV-2025-016651-mmc2.xlsx-S17_HGBCL-NOS_DLBCL_BL_mut-Supplemental_Table_17_Comparison_of_gene_mutation_frequencies_in_HGBCL-NOS_with_DLBCL-NOS_and_BL

Genes (85): ARID1A B2M BCL10 BCL11A BCL2 BCL6 BCL7A BIRC6 BTG1 BTG2 CARD11 CCND3 CD58 CD70 CD79B CDC50A CDKN2A CHD8 CREBBP DDX3X EBF1 EHD1 EP300 EZH2 FAS FBXO11 FIP1L1 FOXO1 GNA13 GNAI2 GRB2 H1-3 H1-5 HLA-A HLA-B HLA-DMB HNRNPU ID3 IGLL5 IRF8 KLF2 KLHL6 KMT2D LCOR LTB MEF2B MYC MYD88 MYO1E NOTCH2 OSBPL10 P2RY8 PCBP1 PHF6 PIM1 PMAIP1 PRDM1 PRKCD PTEN RFX7 RHOA RPL22 S1PR2 SEPTIN10 SGK1 SIN3A SMARCA4 SOCS1 SP3 STAT3 STAT6 TBL1XR1 TCF3 TET2 TFAP4 TMSB4X TNFAIP3 TNFRSF14 TOX TP53 UBE2A USP7 WNK1 ZC3H12A ZFP36L1
Column: BLOODA_ADV-2025-016651-mmc2.xlsx-S21_CPR_mutation_comparison-Supplemental_Table_21_Comparison_of_gene_mutation_frequencies_in_CPR_confirmed_HGBCL-NOS_and_reclassified_DLBCL-NOS

Paper: PMC12596971
